Gene lists read by software from the paper's tables and supplementary files (Rummagene). Names were converted to human gene symbols, whatever the organism studied; row order is not kept.

Genes (8): CD48 CD3D CD2 IKZF1 CD3E SH2D1A SLAMF6 CD6
Column: 12859_2021_Article_4105.nxml--Gene_id; 12859_2021_Article_4105.nxml--Gene_name
Caption: In the WGCNA analysis, we identified 7 modules for GO**1**  Hub genes of modulesCD6CD2CD3DCD3ECD48IKZF1SLAMF6SH2D1A

Paper: PMC8025515 (part 4 of 4)
